Paper: PMC10066971
Gene lists read by software from the paper's tables and supplementary files (Rummagene). Names were converted to human gene symbols, whatever the organism studied; row order is not kept.

Column: 12913_2023_Article_9342.nxml--Geographic_classifications
Caption: The geographic classifications applied varied across the articles (Table **5**)  Overview of geographic classifications used to analyse accessibility across health service areasAustralian Bureau of Statistics (ABS) Main Structure (n = 56)Australian Standard Geographical Classification (ASGC)SLACDAustralian Statistical Geography Standard (ASGS)SA3SA2SA1MBNon-ABS structures (n = 23)POAsPCLGASSCPHN
Genes (8): CPS1, GLS2, MB, PC, SLA, STAG1, STAG2, STAG3
